Source: Rummagene, which extracts columns of genes from supplementary tables. Genes are given as human symbols even where the study used another organism, and not in the table's order.

Genes (6): GAP43 PGK1 CS SOD2 B2M NDUFB6
Column: OMCL2018-4070935.nxml--Primer
Caption: (Bio-Rad, Munich, Germany). Oligonucleotide primer sequences, primer concentrations, and product sizes are listed in **Table 2**  Oligonucleotide primer sequences, product sizes, and primer concentrations for quantitative real-time PCR. bp: base pairs; conc: concentrationAMPK (beta subunit)B2MCICIVCSGAP43GPx-1PGK1Sirt1SOD2Synaptophysin 1

Paper: PMC6232801
